Paper: PMC8724600
Gene lists read by software from the paper's tables and supplementary files (Rummagene). Names were converted to human gene symbols, whatever the organism studied; row order is not kept.

Column: 40561_2021_Article_182.nxml--Research_participant
Caption: Theoretical sampling directed the purposeful selection (cf. Babbie & Mouton, 200**1**)  Participant detailsFatherRP1RP2RP3RP4RP5RP6RP7RP8RP9RP10RP11RP12RP13RP14
Genes (10): RP2, TULP1, PDCD2, RP1, CRB1, PRPF8, IMPDH1, RP9, RHO, PRPF31
